Paper: PMC5355308
Gene lists read by software from the paper's tables and supplementary files (Rummagene). Names were converted to human gene symbols, whatever the organism studied; row order is not kept.

Column: oncotarget-08-11841-s002.docx-0-NAME
Caption: using hypoxia-upregulated signatures in (b) and hypoxia-downregulated signatures in (c) (see gene lists in **Supplementary Table 1**)
Genes (147): CD59 ANKRD37 KLF6 APOL1 VEGFA ITGB4 LAMA3 WDR54 LAMB3 ITGB6 INSIG2 EPAS1 SMAD7 TMCC1 TAF9B SLC2A1 MAFB HSD17B2 EPS8L1 BACH1 EGR1 PLEKHA2 GDF15 SMAD3 MXI1 ITGA2 ULBP2 MKNK2 KRT20 IL13RA2 YPEL2 RIOK3 GADD45B FOS KRT6A COXFA4L2 AMIGO2 SLC6A8 NDRG1 SULT2B1 PAG1 KDM3A GPRC5A FN1 GBE1 KRT33A LPIN1 PFKFB4 KLF4 PLAUR PAM DDIT3 PGK1 S100A2 ACAT2 PLOD2 ATP1B1 ARRDC3 P4HA2 KDM4B CHST11 ID2 HAS3 PTPRB MTMR11 RNF183 KRT6B TRIOBP SORL1 BNIP3L KRT19 LGALS1 IGFBP6 SLC16A3 DEPTOR EGLN3 MT-CO1 TNIP1 ISG20 MUC1 YPEL5 FOSL2 LMO7 EFNB2 PCSK9 QSOX1 ENO2 MAFF SEMA4B TSNARE1 ADM ARLN P4HA1 REG4 HMGCS1 PODXL TNFAIP8 BTG1 BHLHE40 CAV1 HMGCS2 ERRFI1 BIK ID1 ALOX5 TMC4 TBX3 TUFT1 PTGS1 PDK1 ATF3 PFKFB3 CYP3A5 FAM13A EGLN1 PHLDA1 GSN ACSS2 ZNF185 CLIC3 FXYD3 DDIT4 CAPN8 NME7 PMEPA1 HK2 RAB3B TMEM45B DHRS2 KATNBL1 RGS2 FAM162A ERO1A ELF3 ALDOC KCTD11 PPARD CCNG2 CXCL8 SPAG4 STYK1 INSIG1 CEACAM6 CA9 JUN APOL2 MALL

Column: oncotarget-08-11841-s002.docx-1-NAME
Caption: using hypoxia-upregulated signatures in (b) and hypoxia-downregulated signatures in (c) (see gene lists in **Supplementary Table 1**)
Genes (48): PSME3 SRM PNPT1 POLR3K ABCG2 MATR3 AMIGO2 ARL14 PDCD2L WDR3 HPDL PAK1IP1 NOC3L PRMT3 GPATCH4 EXOSC4 NOP16 LSM10 MT-ND2 PNO1 EREG ACTR3B SYTL5 NPM3 DDC POLR1G DIMT1 GPD1L GEMIN5 NDUFAF4 FKBP4 CCDC86 CTU2 UTP15 NAA15 WDR12 KBTBD6 CTH NUFIP1 LYAR COA7 RRP15 TAF9B POLR1B CYP2B6 NOLC1 RRS1 LTV1

Column: oncotarget-08-11841-s002.docx-2-NAME
Caption: using hypoxia-upregulated signatures in (b) and hypoxia-downregulated signatures in (c) (see gene lists in **Supplementary Table 1**)
Genes (53): IFITM3 FGFR2 IFITM2 CASP4 CCDC88A PMP22 GNAI1 MIA TIMP2 ABHD10 CCDC68 VIM PTER SYTL2 CALD1 MAGEA1 FUT8 MXRA7 ALDH1A1 PRSS23 SDR16C5 GLIPR1 ALDH1A3 PLK2 GLRX SH3BGRL KLK10 TGFBI NUCB2 TOX3 APOBEC3B ECI2 AQP3 PRTFDC1 PKIB SNX24 MYADM PDP1 BMP4 AXL BIK DAPK1 GDF15 BIRC3 THBS2 TM4SF18 SQOR MGAT5 DHRS2 TESC GULP1 SLC16A3 ARL4C

Column: oncotarget-08-11841-s002.docx-3-NAME
Caption: using hypoxia-upregulated signatures in (b) and hypoxia-downregulated signatures in (c) (see gene lists in **Supplementary Table 1**)
Genes (148): COX6A1 APOBEC3B NHS PBX1 AKAP13 S100A11 HLA-G COL4A2 VIL1 ACTN1 NME7 GNAI2 PON3 PLK2 GLIS3 SIPA1L2 SPG21 FSCN1 VSIG2 CCDC152 HLA-C OASL AQP3 AGR2 SH3BGRL KMT2D SERPINB6 BTG1 BAMBI ITPR3 KLF5 HLA-F PON2 PFN1 DAPK1 NFKBIZ CALD1 LYZ IGFBP7 PTK7 PIK3AP1 QKI PKD2 FLNA HLA-B PPP1R15A R3HDM4 CHD7 ARFGEF3 STARD10 FYN IFITM1 SYNE2 F5 IFITM2 C1orf21 ACSL5 CDCA7 LGALS4 CLDN3 FABP6 ACTB YPEL5 SPATA20 RABGAP1L MOB3B GDF15 ONECUT2 UBR4 HSPG2 ST3GAL1 ZFP36L2 GSAP FCGRT SPAG1 H2BC5 CEACAM1 ALDH1A1 RBMS1 RHOB FAM135A KLF6 JUND MIA FGFR3 EGR1 SAT1 LAMC1 LMNA SYTL2 NR4A2 TESC TCN1 CAMK2N1 MLLT6 SPINK1 GADD45A PLEKHB1 KLHL35 HOXC6 JUN TCF4 LURAP1L SELENOW HSPB1 CXCR4 ANKRD12 KMT2A GNB2 IFI6 IFI35 CDH11 NEBL IRF9 IFI27 FGFR2 TRIM4 SELENOP TMEM168 GFPT1 RASEF SH3PXD2B ATP1B1 NREP BRD4 SERPINA1 PRTFDC1 S100A4 UTRN VIM USH1C IFITM3 MYO1D KLF13 TOX3 GULP1 PGM2L1 IRF7 MMP7 COL3A1 HES1 UCP2 ITM2C IDH2 H2AC6 MXD1 ZNF462 BCL9L

Column: oncotarget-08-11841-s002.docx-4-NAME
Caption: using hypoxia-upregulated signatures in (b) and hypoxia-downregulated signatures in (c) (see gene lists in **Supplementary Table 1**)
Genes (122): SBNO1 KLHL7 AIFM2 RFC5 CHMP2B RDX PTPRB ASNS C4BPB PLA2G12A RRM1 PHF19 VPS26B PPP1R14C EIF4E ATP9B PTBP3 PDXK MRPS16 EIF2S3 ALDH1A3 TWSG1 ME1 HSDL2 CAV2 CDC27 HAUS2 PSAT1 TCFL5 HNRNPA0 PTGS2 TWF1 CAV1 WDR5 GLRX3 CTH ORC5 ZNF146 ADM DHX9 ADK IFT57 HSPA4L WNT11 DENR PTCD2 MTMR2 FBXO22 MCM4 AKR1B10 CANX CDC6 TSR1 USO1 BPNT2 TMEM38B SYNCRIP RRM2 ERO1A COQ2 SFXN1 OSBPL8 METAP2 PLAC8 GINS2 DNM1L IDE ENDOD1 PGM2 LSM12 HSPA4 PAPOLA GCNT3 ANP32A USP28 HACD2 PPARG NDC1 PARPBP TOMM70 EMP1 FAR1 SUPT16H CPSF2 ALDH3A2 CPNE3 SLC39A6 COTL1 EXT2 CCDC6 SPCS3 PSMB4 IDH3A PDCD2 PPP2R1B BID SKA2 EIF5 SELENOI UBA6 CAAP1 PSPH CAND1 ZFR KNL1 MYO19 ARHGAP29 RFK FOXC1 MPHOSPH9 CDT1 NCBP1 SLC31A1 PHLDB2 ABCE1 C9orf40 PDGFA TFRC MOB1A CDCA2 LSM11 SERBP1

Column: oncotarget-08-11841-s002.docx-7-NAME
Caption: using hypoxia-upregulated signatures in (b) and hypoxia-downregulated signatures in (c) (see gene lists in **Supplementary Table 1**)
Genes (317): HBE1 PFN1 UBA1 COL3A1 SYNE2 LGALS1 ANKRD10 GSAP CDK13 TGFBI APOL1 SPINK1 JUN ZNF207 PARP9 MBNL2 MT-ATP6 BAZ2B ATP6V0C STAT1 PON2 MIA PCSK5 PRTFDC1 CAPG PBX1 OAS2 ALMS1 BAMBI SELENOP LURAP1L IFIT1 HES6 KLHL24 TRIM4 FSCN1 IRF7 SPG21 HERC6 FXYD5 SLC44A5 ATF3 CUEDC1 RASEF SPATA20 PGM2L1 WDR45 SUCNR1 ANKRD12 ELF3 IGFBP7 NREP AGPAT2 GNAI2 GLIS3 PKD2 ATP8B1 OAS3 DTX3L S100A11 IFIT3 RECK CKLF IFI6 SEMA4B ABCC3 VIM OASL SRRM2 CXCL8 LMNA VEGFA CEACAM5 YPEL5 B2M LGALS4 ACSL5 ITPR3 CAMK2N1 ITGB4 ONECUT2 IFIT5 MYO1D SHFL UCP2 RBM39 C12orf75 MED15 PCBP2 HES1 DSP ERGIC3 H2BC5 PON3 SHISA5 CD151 ITM2C GSN STARD10 SOX4 NLN HLA-G MT-CO1 F5 MARCKS BRD4 HIPK2 MLLT6 CDCA7 C1orf21 DVL3 SYTL2 BST2 TMC4 MXD1 H1-10 UFM1 NDRG1 AADAC SERPINA1 USP34 PTK7 SELENOW MOB3B PHF11 FOS PDZK1IP1 NNMT IFI27 PROS1 HLA-F KLHL35 SERPINB6 ST3GAL1 GDF15 KLF6 MUC1 DST CLDN3 CYP3A5 SH3BGRL HLA-B MMP7 RBMS1 ARFGEF3 RNF213 BACE2 USH1C HNRNPU QKI LAMC1 RIOK3 TCN1 DEPTOR IFIT2 PGF NFKBIZ LAMA3 SPAG1 ATP1B1 FLOT1 UTRN SPINK4 MT-ND6 OPTN GOLGA8A FYN PLK2 NME7 RNF19B PARP14 VIL1 FGFR3 R3HDM4 SP100 USP11 DAPK1 CTSE ILK OAS1 SPINT1 DUSP1 BCL9L LYZ SAT1 KLF5 FRAS1 APOBEC3B OGA TCF4 GFPT1 KMT2A H2AC6 ITGB6 GABARAP BTG2 IFI44 DDX60 FCGRT LAMB3 GULP1 UBR4 HSPG2 EGR1 FXYD3 FGFR2 FBXW12 HSPB1 TIMP1 PLSCR1 PLEKHB1 CMIP CEACAM1 ANAPC16 ACTN4 PI3 RAP1GAP HLA-A AGR2 AHNAK PPP1R15A ACTB PLAAT4 GABRP ZFP36L2 CAPN8 BTG1 MT-CO3 KMT2D CHD7 LGALS3BP TAGLN2 GNB2 SLC40A1 RPL37A TIMP2 ISG15 COX6A1 STAT2 SLC35E1 PARP6 SIPA1L2 NT5E TNS1 KLF13 OCIAD1 RHOB SAMD9 ACTN1 NEBL TPP1 MICAL2 CALD1 CD44 N4BP2L2 TM4SF1 EWSR1 CAPNS1 GADD45A ZNF160 RIGI ENO2 SH3PXD2B RABGAP1L NR4A2 IDH2 DDX59 HLA-E IRF9 ZNF721 SAMHD1 RNASE4 ATF7IP S100A4 TMEM168 BBS1 ZNF462 HLA-C SP110 AQP3 HNRNPD CFL1 SCAF11 WDPCP NHS HOXC6 GANAB ERBB2 COL4A2 FABP6 FAM135A ALDH1A1 IFITM2 PTPRO VSIG2 CDH11 MT-ND2 YPEL2 TESC IFITM3 IFI35 GNAS CXCR4 OPHN1 TAPBP PIK3AP1 AKAP13 TOX3 FLNA IFITM1 NPIPA1 EIF2AK2 MYRF TAF15 IFIH1 JUND CCDC152

Column: oncotarget-08-11841-s002.docx-8-NAME
Caption: using hypoxia-upregulated signatures in (b) and hypoxia-downregulated signatures in (c) (see gene lists in **Supplementary Table 1**)
Genes (242): ELOVL6 CHMP2B HSPA4L LPGAT1 POP1 PPARG ZWILCH ACAT2 RDX EMP1 ATP5MC3 GINS2 SKP2 GDA ADM CRCP CCDC138 SBNO1 RFC5 HMGCS1 MIS18BP1 TMEM38B PLA2G12A PIR NLN GLRX3 AASDHPPT PDGFA WDR5 ATP13A3 PDCD2 COTL1 ZFR PSPH COX5A LIN7C EXT2 PRPS1 BRCC3 C9orf40 EHBP1 TCFL5 VPS26B RFC3 DNM1L HMGCS2 HSPA14 ACACA PPP1R14C HSPA4 TTK CCNA2 RTN4IP1 MALT1 MTO1 TOMM70 CDT1 UBA6 PSME4 KIZ TSR1 EIF4G1 POLR3G MTMR2 CPSF2 TBC1D30 RRM1 PARPBP USP28 CANX AGPS ACTR3B ACSL3 PTGS2 UNKL PTCD2 FOXC1 MPP7 CCDC6 PLAC8 PHLDB2 GFM1 DDX18 SKA2 FBXO22 COQ2 NETO2 WDR36 SYNCRIP SUPT16H DENR OXR1 EIF2S3 SLC25A12 SERPINE2 UTP15 LTAP1 SQLE DHX9 PPP2R1B COPS2 EPRS1 SLF1 TWF1 SLC31A1 UGDH HAUS7 LARS1 HS2ST1 OSGIN2 TFRC IDE WDR4 ABCE1 LTN1 INSIG1 MCM4 USO1 CEP76 KNL1 FH HAUS2 ECT2 ANP32A C1orf174 ARHGAP29 PREP SERBP1 MTPAP TSFM ZNF146 AKR1B10 BPNT2 ADAM10 WNT11 CAV1 SLC30A5 MPHOSPH9 SAMM50 NAA50 ORC5 ENDOD1 RRM2 SPCS3 E2F8 ACSL1 CTH MAGT1 TAF5 ACTR2 MRPS16 ABCB10 ERO1A METAP2 PSMB4 POLR3B SNTB1 NDC1 CPNE3 GCNT3 CYP1B1 DPY19L1 RFK EHF PAPOLA PTBP3 SLC39A6 POF1B KLHL7 IDH3A HSDL2 LSM12 SORD PHF19 C4BPB AURKA RNF138 TWSG1 G3BP2 PTGR3 HACD2 ALDH1A3 CDCA2 ATP9B NUCKS1 SUB1 CAV2 RAP1GDS1 TMX1 PDSS2 RBM25 PDXK SLC44A1 ASNS FAF2 IFT57 ADK CFL2 ME1 CAB39 CAAP1 EXO1 MOB1A MIX23 HNRNPA0 HNRNPH1 GPATCH4 FAR1 CCNYL1 CAND1 LSM11 WDR12 CDC27 SFXN1 EIF4E PTPRB ALDH3A2 RPP40 SELENOI PGM2 TMTC4 ABCG2 EIF5 ARFGEF1 AIFM2 IDI1 DEPDC1 LPIN1 RITA1 LGR5 PSAT1 OSBPL8 IQGAP2 POLE2 MCM10 CDC6 MRTO4 MYO19 BID DDX3X NCBP1 PRPF38A

Column: oncotarget-08-11841-s002.docx-9-NAME
Caption: using hypoxia-upregulated signatures in (b) and hypoxia-downregulated signatures in (c) (see gene lists in **Supplementary Table 1**)
Genes (474): FAM241B EIF5A2 SLC9D1 GAB2 SPAG9 COQ10B TESK1 HECA NABP1 LATS2 ITCH EIF1 DNAJB11 ELL2 AKIRIN2 TPM4 HBEGF OGA ANKLE2 ZNF277 SPTAN1 RIOK3 SNIP1 AKR1C1 BCAR3 DERL1 CDH1 KDM6A PSAP CCNG2 SQSTM1 BNIP3L HERPUD1 TES TGFA KIN KCTD9 HBP1 WAPL HSP90AB1 LARP4 RAB3GAP1 HNRNPD BHLHE40 ZFAND5 EEIG1 LIN7C PPP3R1 BTG3 CAST IL6ST UBXN4 RAB18 N4BP2 MXD1 ZNF473 GLA TRIB1 SAMD8 SOS1 IRF6 PKIB BRF2 ZNF430 SERTAD1 MYO10 CEP76 PI4K2A BZW1 TMCC1 SERINC1 EPB41L5 FHIP2A RB1CC1 LURAP1L DDIT4 CEP20 TAX1BP1 DNAJB4 RNF6 KDM3A PSMB7 KPNA4 ITPKC LIPH NUP58 GABPB1 KIF1B UPP1 DNAJC1 CXCL8 UBXN7 RHOF USP53 RESF1 RHOB PSMD12 FNDC3B ATG14 FOSL1 CDV3 ORC6 PLEKHF2 MYO1E FN1 RND3 BLZF1 SELENOK BBIP1 MTF1 CCDC93 SNX9 GOLGB1 ULBP2 TBC1D15 HSP90B1 KCTD10 ABHD4 PNPLA8 FGD6 PSMD2 NPC1 JMJD1C PELO ANKRD12 TRIP12 VPS37A KDM7A R3HCC1L ZNF823 ELK3 RAB8B LDAF1 MEF2A ARIH1 DYNC1H1 IDS CRY1 WDR44 LETMD1 CBLL1 ADAM17 DUSP5 TFDP2 ARFGAP3 F2RL1 F11R GBE1 ANXA1 NFAT5 ATP6V0E1 PSMC3IP CCNE2 MAFF GADD45A LRRC8C RNF103 CBFB DDA1 SUCO ARHGAP17 IP6K2 YTHDF3 TMEM170A CHIC2 ATG12 RC3H1 PACC1 RELL1 KCTD5 EIF5 C1orf52 PINK1 UBR2 ZNF165 DUSP1 RBMS1 SNX16 OCLN GABARAPL1 HSPA6 CALCOCO2 ERRFI1 BSDC1 FXR1 PAFAH1B1 TACSTD2 IFRD1 SREK1IP1 CRTC2 EDN1 ANKRD11 GULP1 HLA-B DSP SLC41A1 BTG1 TRAM1 LRRC8A FGFR1OP2 SUPT7L MPZL1 RICTOR ARID4B PLAUR DNAJB14 GCLM HSPB8 NRBF2 NDRG1 ABHD3 ZNF189 IFNLR1 AP2B1 UBFD1 KPNA6 DCTN4 SAR1A RLIM AP1G1 CERS6 USP36 SNRNP48 GSK3B IBTK VEZT ADM KLHL21 EAF2 DSC2 DDIT3 ZFP36 FBXO30 CHMP5 C1orf116 TM4SF1 YPEL2 NR1D2 GPRC5A AKIRIN1 PALS1 HSPH1 ME1 DGKH TAF13 PPP1R15A RPS6KA5 CYTH1 TRIM4 APLP2 CSRNP1 OASL KLF6 ZFR CHMP2B CALU ASAP1 FEM1C CANX YOD1 RRBP1 GLUL KDM2A SPRING1 FHL2 KLF4 TULP3 ANP32E CTSL WDR26 HAPSTR1 PCSK5 TNFRSF10B ARRDC4 LIPG TLK1 RAB11FIP1 CCDC28A SC5D NUCB2 MACO1 OAS1 SGK1 ACAP2 KLHL24 CTH MAP1LC3B UBC YPEL5 UBE2H SFN ECPAS CCNB1IP1 C9orf72 HMOX1 CYTH2 MOSPD1 BTN2A1 CENPN MFSD11 JUN RAPGEF2 RNMT LAMA3 HSP90AA1 TRIM33 PHLDA1 MYO6 PRKCI MCL1 APOBEC3B TNFAIP1 LSM11 TUFT1 KCNK1 PPARD HYOU1 IL1RN SMCR8 ZFAND2A PALLD GFPT1 CLDND1 DNAJB1 EPS8L1 CBL BAG3 PEA15 SMAD7 LGALS8 ABL2 PMAIP1 MORC3 TMOD3 TMEM87A ZBTB43 TNPO1 MAFG RTCA DNTTIP2 HSPA5 UBR1 CD164 GOLT1B CCN1 PPP1R2 SAT1 DEDD2 FAM219A RNF114 GADD45B ATG4A DNAJC3 OSBPL2 CSNK2A2 HKDC1 UBE2A ITGA2 PRKAA1 ABCC5 PHF1 ALS2 SENP5 RALGPS2 RBM48 NUP50 TXNRD1 KIAA1191 UBQLN1 LDLR TJP1 AADAC SUPT6H CLU CORO1C ZFAND3 SEC61A1 SNX6 MYO1B ZNF207 STK17A PGM3 DRAP1 EREG TNFRSF10D SLC36A4 PTP4A1 ETS1 GPATCH3 RBPMS2 TOR1AIP1 PSMC4 PAWR IQCB1 DCUN1D3 ILRUN SIK3 SPTLC2 PHKA1 SEC14L1 BAIAP2L1 CAMSAP1 TNFRSF10A OR51B4 SESN2 IL33R CAMLG FNBP1 P4HA2 DCLRE1C BLOC1S2 SEL1L RCOR1 MED21 NCF2 ARRDC3 INAVA HSPA13 LAMB3 TMF1 PRRC2C UPF3B SERPINB2 C3orf52 RAB22A MED10 SLC7A11 RANBP2 ZSWIM6 SLU7 CDK17 PIM1 PFDN4 SH2B3 DNAJB9 GRB10 PARD6B AZI2 FLNB CLIP1 YRDC UBE2D1 MALT1 ATG16L1 RNF19B TM2D2 LAMC2 PPP2CB TFF1 ASPH CCDC186 PDLIM5 SAMD4B WBP2 LMO7 ATF3 STAM2 SELENOI NDEL1 HLA-C SWAP70 GPR137B RASSF1 TMEM238L TMED5 HLA-E CDKN1A RCAN1 DNAJA4 SEMA7A BAZ2A SECISBP2L SCEL PTGR1

Column: oncotarget-08-11841-s002.docx-10-NAME
Caption: using hypoxia-upregulated signatures in (b) and hypoxia-downregulated signatures in (c) (see gene lists in **Supplementary Table 1**)
Genes (693): DPM3 THEM4 ETV6 TIA1 IVD GALE ECH1 STARD10 HMBS SLC27A2 MGMT BTNL9 MT1G COBLL1 LSM2 SUB1 JUND TMEM167A RPP25L SERBP1 NPM3 LMO4 GALNT12 ARIH2 TP53 MT2A BDH2 MT1H ATP5MC1 TRIM14 NIPSNAP1 HPDL DTD1 B3GALT6 SACK1D LIMCH1 MRPS17 PSRC1 PHLDB2 ARL2 DUSP6 COQ9 ZCCHC14 DGCR2 PMS1 NUCKS1 HNRNPA0 ATXN10 REPIN1 MRPL34 SIDT2 FKBP4 SCAND1 CYBA ATP5MC3 AGPAT1 DBI BRI3BP TGIF2 ITPRIPL2 KYAT3 DTX4 S100A6 MCAM FGFR3 ASL REEP6 MSRB2 ARLN SLC16A5 NDUFA7 RNF43 COQ3 DEPDC1B POLR1B C22orf39 RCAN3 NDUFB7 SLC37A4 ANTKMT TSPAN4 SSU72 RNASET2 SLC12A2 PLAC8 ARPP19 CACNA1A ADGRG1 CFAP97 C1GALT1C1 CBY1 TNS4 THYN1 STUB1 HACD1 CHLSN APEH NDUFB10 SLC25A46 SFXN3 HSPA4 ARID5B YIF1A TGFBR2 SECISBP2 DENND6A ZFP36L1 RAB11A ATP6V0E2 ARHGAP1 PAIP1 RBMXL1 MCAT SLC18B1 IL17RB PDCD2 BCAT2 PPFIBP2 KNOP1 C15orf61 CTSC ADSL DNAAF2 LAMTOR2 RRAGA KLF13 TMEM230 MPG MT1F MTLN SF3B5 TOR4A POF1B BBS2 MPC1 RAB25 PHB1 UGT8 TM9SF3 UQCC3 LGALS1 SOX9 HILPDA TUBB CNDP2 CHDH GRB14 PET117 DHRS11 CLDN1 ZNF239 PLGRKT METRN PKDCC EID1 CDKN3 EHF DTD2 FLRT3 NRARP HDDC3 OMA1 H1-0 RTL6 PRXL2B MIPEP PANK1 PLXNB2 FOXP1 HADH PSMG3 ELOVL6 CLMB PMEPA1 LRFN4 TRIM7 KIF20A SNTB1 MIF4GD SSBP4 EBPL MGST2 RIOX2 MTHFD2L CMC1 LIPA SRM MFSD6 LRP11 IMP3 CHMP4A KITLG TNIK C5orf24 PIGM BMP4 ANAPC11 MICOS13 IGSF9 ZDHHC23 COA4 RTL8A LSM5 COMT MTRES1 LAMTOR4 PSMG4 DNPH1 FAM162A ANAPC13 CCDC167 RAD51C MMP7 LMBRD2 MYEOV PNMA1 SPDEF TXNDC17 DCXR UQCR10 IRF2BP2 FZD2 TMEM250 MARVELD1 FIS1 SKIC8 SAC3D1 PAQR4 COX18 LGR5 PDXK DNAJC19 HPS3 SVIP COA5 SOX4 ABHD14B SYNGR2 F12 DTYMK PDSS1 NFIC SUMF1 PEBP1 CAT TNRC18 C8orf82 CTU2 DHFR2 IARS2 SH3GLB1 HNF1B NDUFA3 MYB NIPSNAP3A PPIG MICOS10 NCBP2AS2 MBNL3 TNFRSF11A ESYT2 TSPAN8 NR2F6 CHPT1 PHF19 BOK RMI2 CISD3 ICMT ELMO3 DEPDC1 PKP2 CSTF2T PRR15L CABLES1 DUT ZNF532 ARHGAP35 GASK1B LONRF3 HEATR3 ADAP1 SDC1 RWDD2B SPIN4 MRPS34 ACP6 HMCES KLHL29 SAPCD2 DHRS1 PCYT2 NDUFB1 TBC1D16 ENOSF1 C6orf120 NACC2 HAGHL TMTC4 NTHL1 SPINK1 SLC25A43 CHCHD1 IAH1 BOLA3 NME3 GM2A FRAT2 XK FXYD3 PAGR1 CTDSPL EIF2S2 SREBF1 ADO FH SHISA5 CHCHD10 TST LGALS3BP ZDHHC2 SUCLG2 ENC1 GPAM FLOT2 MFHAS1 METTL21A SELENOH HCFC1R1 HOXB9 FAM120A H1-10 PTGR3 SLC1A1 PIK3R1 ATRAID SLC27A5 PSMG1 DHRS2 CAV2 C2orf68 SLC66A3 ENDOD1 METTL26 AGR2 MARCKSL1 EEF2KMT CYB5A SLC44A1 CORO1B RAB20 PGM1 COQ2 PXMP2 NTPCR DPCD SNX17 MRPL57 MGAT4B TSTD1 SEC22C TARBP1 NR2F1 ENDOG ID1 MECR ALDH3A2 ARL6IP5 SLC25A11 GATD3 SCLY REG4 AKR7A2 JADE2 ANXA2R ATR RBL2 PRKACB TESC LMNB1 CBX5 DDC HMGN3 SRSF8 NT5E CPT2 FZD5 TMED10 OXLD1 AGPAT3 MT1HL1 FAM241A ITPRID2 PIGF MECOM APRT ANKS6 REX1BD GALM GATD1 PLA2G4A TMEM223 SKP2 ENKD1 PNKD LFNG MMAB ARRDC1 CD47 SORT1 DYNC2I2 MRPL41 ETFRF1 LRP8 UGGT2 ERGIC1 FAM234A NUDT5 MTCH2 MAP3K5 HS3ST1 AKR7A3 RAD1 PPDPF SLC39A10 MRI1 MCRIP2 TIMCC YY1 PRMT6 MCEE PLEKHJ1 TRAPPC6A MRPL40 GALNT10 TSPO RABL6 TFB1M ARL6IP4 MLLT6 ZNRF3 MPV17 KIF9 ETS2 TMBIM4 ARHGAP18 S100A4 RUVBL1 MAGEF1 TOX3 GPR160 GRTP1 NFE2L3 ANXA4 MRPL23 MCCC2 ETFB LCMT2 MT1X POLR2L CTSH ITGA6 LYRM7 CAAP1 VKORC1L1 SPA17 LIMA1 DUSP4 CDCA7 AQP3 ATXN7L3B NUDT22 DAG1 GRSF1 C9orf40 YDJC ERLIN2 SHLD2 AGRN INTS5 PATZ1 EPPK1 DMAC1 FAM199X SMYD3 PROM2 FAHD1 MACROD1 HOXA10 ERI2 UROS CD24 MRPS16 KIAA0319L ESD SERPINB1 MINPP1 IMPDH1 ANP32A NIPSNAP2 ARV1 PPP1R35 C1GALT1 MSI2 FARSB ZBTB44 DNAAF5 CRIP1 GMDS SEPHS1 AKAP1 MDH2 PALD1 SORL1 ACSM3 GSPT1 NASP NUDCD2 UBE2I CMC4 KLHDC2 DPP8 ZBED3 NFIB FUT4 UBE2K UCP2 CENPM UQCC2 NDC1 CXCR4 SMIM19 MTFP1 KBTBD6 WDR3 PMVK CXADR NAB1 LSS HSD17B2 KLF3 EIF4EBP2 THAP11 DHRS13 IDH2 RNF135 AGPS CDC25B TMED8 PIK3C2B COX20 NDUFAF8 CSRP1 GSTO2 GPX1 ZBED11 ADGRL1 MTUS1 MMP15 AIMP2 TBC1D4 SACK1H JPH1 MTMR1 TMEM203 FUOM RALA PLPP2 CKB EID2 LYZ CD9 ACSL5 SLC25A15 CSTF3 MINK1 MIEN1 HNMT ANAPC4 MPI NAPRT TNS3 PTEN ALDH1A1 REEP5 THNSL1 RNF187 SLC67A1 NDUFV3 SLC29A2 PLAAT3 IMPA2 RSAD1 MCM6 H2AX MYC LSM4 STMN1 FBXW2 EMP2 ABHD10 FAABTP ABCB10 STEAP4 NSMCE4A PSMB10 SURF1 GCHFR CMTM4 TMEM14A SAP30 RCCD1 SIGMAR1 KLHL12 PPP1R3B MKKS PIP4K2B CDK6 EFR3A DKK1 CCDC85B POP5 SLC25A1 HOXA13 ELL3 GPX2 ID2 FAAP20 HMGCS2 AFG3L2 TMEM141 RAB11FIP4 SCNN1A NUDCD3 TM2D3 S100A10 MT1E MRPL24 MPLKIP ABCC3 SRD5A3 TIMM8B CLDN3 LYSET SPATA2L STK39 ARF6 H2AJ SYNCRIP FBXL15 FAM216A SLC38A10 ZNF22 ATP5F1D ENTR1 PIGL TRIOBP WDR54 PGRMC2 SLC43A1 ENTPD5 TRPT1 CHML SELENOO VMA21 PPCS SAMD1 MMUT JRKL ITGB5 DUS1L PRADC1 COMTD1 TLNRD1 ZNF395 ATP5ME UQCC6 IQGAP2 ASB13 HAUS6 ERBB3 CYRIB UBQLN2 NHS SPAG16 DENND2D NCKIPSD SYK TMEM106B FGFR2 AURKA HOXB7 CMBL
